Paper: PMC13696181
Source: Rummagene, which extracts columns of genes from supplementary tables. Genes are given as human symbols even where the study used another organism, and not in the table's order.

Column: DataSheet1.pdf-0-Unnamed_0
Genes (26): ADAMTSL4 ARMCX5-GPRASP2 ATG9B CLMP DNAJC25-GNG10 FAM156A FMC1-LUC7L2 FRMD4A FSBP HSFX2 LDLRAD2 MXRA8 NOMO3 NPIPB13 PHLDA3 PHOSPHO2-KLHL23 PLEKHA6 RAB34 S100A11 SERF1A SERF1B SHISA2 SRC STIMATE-MUSTN1 TVP23C-CDRT4 ZNF765-ZNF761
